Paper: PMC11087102
Gene lists read by software from the paper's tables and supplementary files (Rummagene). Names were converted to human gene symbols, whatever the organism studied; row order is not kept.

Column: aging-16-205766-s002.pdf-0-Gene
Genes (43): BID, BLNK, CCND1, CD151, CD36, CDH2, CDH3, CDKN1A, CEACAM6, CLDN1, COL13A1, CRABP2, CRIPTO, CRYAB, CXCL12, CXCL14, F10, FAS, FN1, IL1RAP, INHBB, ITGA2, LAMB3, LGALS3, LMO3, LTF, MET, PAK3, PDK4, PLAU, PLAUR, PPARG, PRDM1, PRKCQ, S100A11, SERPINA1, SFN, SLPI, TGFBR3, TIAM1, TIMP1, TNFRSF10B, TNFRSF12A

Column: aging-16-205766-s002.pdf-1-DAPK2
Genes (19): ARHGDIB, CXCL8, EFHD2, ETV4, EZH2, ID2, IFI27, ITGA3, KL, KRT14, LGALS1, LPAR1, MMP9, MUC1, NOX4, S100A4, SPP1, TLE1, TNC
